Paper: PMC8286731
Source: Rummagene, which extracts columns of genes from supplementary tables. Genes are given as human symbols even where the study used another organism, and not in the table's order.

Column: opth-15-3027.nxml--Cell_Death_Proteins
Caption: myocilin and AQP1 apart from other proteins which were specific markers for TM tissue, **Table 2**  List of Proteins Related to Apoptosis, Autophagy and TGF Beta Signaling Pathways in the Trabecular Meshwork of Patients with Severe Adult Primary GlaucomaLAMC1, CTSDEIF4A2, GRP78LAMP1Caspase14ANXA5ANXA6NID2AQP1MYOCANGPTL7SERPINA3HBBAPODPTGDSKRT5 and KRT13, MYH11
Genes (9): ANXA6, NID2, SERPINA3, PTGDS, HBB, ANXA5, MYOC, ANGPTL7, APOD

Column: opth-15-3027.nxml--POAG
Genes (11): SERPINA3, PTGDS, APOD, MYOC, LAMP1, ANGPTL7, ANXA6, HBB, ANXA5, NID2, AQP1
